Gene lists read by software from the paper's tables and supplementary files (Rummagene). Names were converted to human gene symbols, whatever the organism studied; row order is not kept.

Genes (24): MEIS1, NOTCH1, KRT1, PAX6, MMP9, NOTCH3, KRT10, KRT14, GAPDH, TGFBI, PPARG, FZD5, FGFR3, KRT5, CASZ1, KRT15, PDGFA, NR2F2, ID2, PRDM8, WNT7A, KRT19, MMP10, KRT3
Column: v1.xml-Extended_Data_Table_1-Extended_Data_Table_1a_Primer_sequences

Paper: PMC4610745
